Gene lists read by software from the paper's tables and supplementary files (Rummagene). Names were converted to human gene symbols, whatever the organism studied; row order is not kept.

Genes (10): CAT, CDK16, CPAMD8, EEF1E1, FAM120B, OVGP1, PFKP, PTPRK, RPS6KA2, TANC1
Column: nihpp-2024.02.06.579228v2.nxml-Table_3-Gene

Paper: PMC11952310
